Paper: PMC4281565
Gene lists read by software from the paper's tables and supplementary files (Rummagene). Names were converted to human gene symbols, whatever the organism studied; row order is not kept.

Column: supp_29.1.63_SuppTableS2.xlsx-Sheet1-Unnamed_0
Caption: Supplemental Material
Genes (64): TIA1, DDX39B, DDX46, PTBP2, SRSF5, SRSF9, DDX31, DHX9, DHX16, OGT, LUC7L, DDX39A, GLS, ALYREF, DDX17, PTBP1, FXR1, SRSF3, SRSF7, CLK3, CLK4, SF3B1, DAZAP1, HNRNPL, SNRNP70, HNRNPD, PRP4K, OGA, PRPF8, FUS, CLK1, DHX35, SRSF10, SRSF11, DHX15, SRSF6, SRRM2, SF1, RBM5, TRA2B, NONO, SRPK1, RBM22, PRPF40A, TARBP2, THOC1, HNRNPDL, IGF2BP3, HNRNPK, PRPF38B, EWSR1, DDX42, TIAL1, DDX23, NXF1, MAGOHB, HNRNPH1, CLK2, SRRM1, U2AF2, ZFR, RBM39, TRA2A, MDM4
